Paper: PMC6820554
Source: Rummagene, which extracts columns of genes from supplementary tables. Genes are given as human symbols even where the study used another organism, and not in the table's order.

Column: 41598_2019_52048_MOESM1_ESM.docx-0-mRNA
Caption: 1 and IP3R3 are expressed in mouse islets and MIN6 cells (Figs 1B and **S1A**)  Supplemental figures and table
Genes (7): GAPDH, ITPR2, ITPR1, STIM2, FFAR1, STIM1, ITPR3
